Paper: PMC11947124 (part 5 of 6)
Gene lists read by software from the paper's tables and supplementary files (Rummagene). Names were converted to human gene symbols, whatever the organism studied; row order is not kept.

Column: 41419_2025_7562_MOESM1_ESM.docx-252-ENSG00000105568
Genes (29): A1BG, ALDOC, CCRL2, CCT5, CD2BP2, CENPN, CLCF1, CNIH3, CRK, DYNLRB2, DYNLT1, EXOC3L4, HIF1AN, HMGXB3, IK, LEMD3, LRGUK, MYH10, PCBP2, PIGB, PMFBP1, PRPF31, PRPF38A, RABL3, SLC35D1, SULT6B1, TCF24, TRMT2A, ZNF74

Column: 41419_2025_7562_MOESM1_ESM.docx-252-PPP2R1A
Genes (27): A1BG, ALDOC, CCRL2, CCT5, CD2BP2, CLCF1, CNIH3, CRK, DYNLRB2, DYNLT1, EXOC3L4, HIF1AN, HMGXB3, IK, LEMD3, LRGUK, MYH10, PCBP2, PIGB, PMFBP1, PRPF31, SLC35D1, SULT6B1, TCF24, TRMT2A, UQCR11, ZNF74

Column: 41419_2025_7562_MOESM1_ESM.docx-254-ENSG00000134014
Genes (27): ACAD8, AKTIP, C20orf203, CCDC157, CCL28, DEAF1, DPEP1, EIF3K, EXTL1, FITM1, GAPVD1, HIKESHI, HNRNPA1L2, MEGF6, MRPL50, PIP5K1B, PNPLA8, PXN, RNF113A, RPL7A, SEC61A2, SNAPC4, TOP3A, TRAPPC6A, USP31, ZKSCAN3, ZNF41

Column: 41419_2025_7562_MOESM1_ESM.docx-254-ELP3
Genes (27): ACAD8, AKTIP, CCDC157, CCL28, DEAF1, DPEP1, EIF3K, EXTL1, FCGR2C, FITM1, GAPVD1, HIKESHI, HNRNPA1L2, MEGF6, MRPL50, PIP5K1B, PNPLA8, PXN, RNF113A, RPL7A, SEC61A2, SNAPC4, TOP3A, TRAPPC6A, USP31, ZKSCAN3, ZNF41

Column: 41419_2025_7562_MOESM1_ESM.docx-255-ENSG00000220721
Genes (35): ANXA11, ATP2B1, BCL7A, C9orf50, CEACAM19, CIAPIN1, DYRK3, EML3, GNB1L, HTR6, INPP5F, KHSRP, KLHL21, LAMTOR4, LYPD4, ME2, MOSPD1, NEIL2, RPLP0, RPS6KA1, RTF1, RUVBL1, SF3B3, SFMBT2, SLC25A39, SPDEF, STK40, STRIP2, TIGD5, UBXN11, VCP, VPS13B, WDFY1, WDR55, ZER1

Column: 41419_2025_7562_MOESM1_ESM.docx-255-OR1F12
Genes (34): ANXA11, ATP2B1, BCL7A, C9orf50, CEACAM19, CIAPIN1, DYRK3, EML3, GNB1L, INPP5F, KHSRP, KLHL21, LAMTOR4, LYPD4, ME2, MOSPD1, NEIL2, RPLP0, RPS6KA1, RTF1, RUVBL1, SF3B3, SFMBT2, SLC25A39, SPDEF, STK40, STRIP2, TIGD5, UBXN11, VCP, VPS13B, WDFY1, WDR55, ZER1

Column: 41419_2025_7562_MOESM1_ESM.docx-256-ENSG00000165795; 41419_2025_7562_MOESM1_ESM.docx-256-NDRG2
Genes (28): ACAD9, ACLY, CCT6B, CHAMP1, CHMP4C, CHTF18, DDX31, DEGS1, DUT, GPR162, HLCS, IFT122, LNX1, MEN1, NSD1, ODAD4, ORAI3, PHTF2, PIGP, PPAN-P2RY11, PRSS35, RIMKLB, RNF41, SERP2, SMPD4, TMEM59, UXS1, ZNF717

Column: 41419_2025_7562_MOESM1_ESM.docx-257-ENSG00000182450
Genes (33): ADCY7, AK6, ATP6V1E2, BTD, C9orf43, CDC42BPG, CDIPT, CFAP251, CITED4, CMTM4, CTU1, DNAAF8, DNAJB2, E4F1, FAM120B, GAA, KIFC3, MED29, NDUFA3, NEK8, NKAPL, PAQR4, POLB, PPARD, RAD18, SCYL2, SLC60A2, SMC5, SNAI3, STRAP, TGFB1, TMEM72, ZFP1

Column: 41419_2025_7562_MOESM1_ESM.docx-257-KCNK4
Genes (33): ADCY7, ATP6V1E2, BTD, C9orf43, CDC42BPG, CDIPT, CFAP251, CITED4, CMTM4, CTU1, DNAAF8, DNAJB2, E4F1, FAM120B, GAA, KIFC3, MED29, NDUFA3, NEK8, NKAPL, PAQR4, POLB, PPARD, RAD18, SCYL2, SLC60A2, SMC5, SNAI3, STRAP, TAF9, TGFB1, TMEM72, ZFP1

Column: 41419_2025_7562_MOESM1_ESM.docx-258-ENSG00000207166; 41419_2025_7562_MOESM1_ESM.docx-258-SNORA68
Genes (28): ACADVL, APOM, ATP6V1B2, CBY1, CD151, CFAP141, GLUD1, IDE, IDNK, LTBP2, NDRG4, POLD1, RAB3GAP1, RABIF, RHPN1, TLR1, TM7SF3, TMEM138, TPR, TRIM21, TUBA4A, UNC45A, YIPF4, ZFHX2, ZNF225, ZNF251, ZNF385A, ZNF598

Column: 41419_2025_7562_MOESM1_ESM.docx-259-ENSG00000117395
Genes (32): ACOT7, ADARB1, AKR1B15, ALG5, ANKS1A, AP1G2, ARHGEF25, BRIP1, C11orf58, CAMK2D, DDIT3, DYRK4, EME2, FGF21, GTF2E1, HNRNPAB, HSPA13, MLLT6, NAA60, PDE6D, POLR2C, PRPF6, PSMD3, SEC62, SLC7A11, SMAP1, TBL3, TENT4B, TPK1, WDR18, WDTC1, ZNF644

Column: 41419_2025_7562_MOESM1_ESM.docx-259-EBNA1BP2
Genes (32): ACOT7, ADARB1, AKR1B15, ALG5, ANKS1A, AP1G2, ARHGEF25, BRD2, BRIP1, C11orf58, CAMK2D, DDIT3, DYRK4, EME2, FGF21, GTF2E1, HNRNPAB, HSPA13, MLLT6, NAA60, PDE6D, POLR2C, PRPF6, PSMD3, SEC62, SLC7A11, SMAP1, TBL3, TPK1, WDR18, WDTC1, ZNF644

Column: 41419_2025_7562_MOESM1_ESM.docx-260-ENSG00000251503; 41419_2025_7562_MOESM1_ESM.docx-260-APITD1-CORT
Genes (30): ALDOA, CCDC28A, CYP3A5, DGKA, FCHSD1, FNTA, FPGT, ISCU, KLHL18, MUTYH, NUDT3, OARD1, OCEL1, PABIR2, PBX2, PET100, PHAX, PRIM2, RPS24, RPUSD4, RRAGC, SPEM2, SRSF10, TMED4, TRIM44, TUBB6, UBC, USP18, WRNIP1, ZGLP1

Column: 41419_2025_7562_MOESM1_ESM.docx-262-ENSG00000011021
Genes (33): ANKRD35, AP4B1, ATP13A4, AZIN1, BTN3A1, CABIN1, CGB1, CNDP2, ELF3, H2BC17, HNRNPLL, IGFBP6, INTU, KIF19, MAST2, MOB1B, MPP3, MRPL21, MRPL47, MYL12B, OS9, PFDN2, PKN1, PURA, R3HCC1, RPUSD3, SELENBP1, SKIC3, SLC29A3, SUOX, TRAPPC10, ZNF211, ZNF250

Column: 41419_2025_7562_MOESM1_ESM.docx-262-CLCN6
Genes (32): ANKRD35, AP4B1, ATP13A4, AZIN1, BTN3A1, CABIN1, CNDP2, ELF3, H2BC17, HNRNPLL, IGFBP6, INTU, KIF19, MAST2, MOB1B, MPP3, MRPL21, MRPL47, MYL12B, OS9, PFDN2, PKN1, PURA, R3HCC1, RPUSD3, SELENBP1, SKIC3, SLC29A3, SUOX, TRAPPC10, ZNF211, ZNF250

Column: 41419_2025_7562_MOESM1_ESM.docx-263-ENSG00000236709
Genes (29): ACSL4, ARLN, ARRB2, BICDL2, ITGB1BP1, KATNAL2, KLHL32, LSM11, MARCHF5, MECP2, NR4A2, PSMD8, RPL17, RPL26L1, RPRML, SAMD4B, SIRAL1, SNRPF, SNX16, STPG3, TBPL1, TBXA2R, TMOD2, UBE2E3, USP32, ZNF282, ZNF576, ZNF785, ZNF862

Column: 41419_2025_7562_MOESM1_ESM.docx-263-DAPK1-IT1
Genes (28): ACSL4, ARLN, ARRB2, BICDL2, ITGB1BP1, KATNAL2, KLHL32, LSM11, MECP2, NR4A2, PSMD8, RPL17, RPL26L1, RPRML, SAMD4B, SIRAL1, SNRPF, SNX16, STPG3, TBPL1, TBXA2R, TMOD2, UBE2E3, USP32, ZNF282, ZNF576, ZNF785, ZNF862

Column: 41419_2025_7562_MOESM1_ESM.docx-265-ENSG00000176054
Genes (32): ABL2, AKIRIN2, ALDH3B1, ATIC, ATP5MG, C6orf132, COG3, DENND5A, FAM89B, FOXM1, GTF2H5, GTSF1, IGF1R, IMP4, INTS4, KDSR, OXT, PEX19, PIERCE2, PIP4K2A, PRKRIP1, PTCH1, PTP4A2, RBIS, RMDN1, ROM1, SPRYD3, STARD9, STK38L, TDRD9, TMEM123, UQCR11

Column: 41419_2025_7562_MOESM1_ESM.docx-265-RPL23P2
Genes (31): ABL2, AKIRIN2, ALDH3B1, ATIC, ATP5MG, C6orf132, COG3, DENND5A, FAM89B, FOXM1, GTF2H5, GTSF1, IMP4, INTS4, KDSR, OXT, PEX19, PIERCE2, PIP4K2A, PRKRIP1, PTCH1, PTP4A2, RBIS, RMDN1, ROM1, SPRYD3, STARD9, STK38L, TDRD9, TMEM123, UQCR11

Column: 41419_2025_7562_MOESM1_ESM.docx-266-ENSG00000207088; 41419_2025_7562_MOESM1_ESM.docx-266-SNORA7B
Genes (27): BNIP3, C20orf144, DNAH7, DTWD2, EFCAB7, EPHA2, ESRRA, GZMM, LDLR, LSG1, MFAP3, MNMIP1, NUBPL, ORC1, P2RX4, PLEKHA6, PPM1K, RBM39, RPRD2, SLC25A42, SYAP1, TFB1M, TMEM67, TSPAN32, UBE2K, ZNF142, ZSWIM5

Column: 41419_2025_7562_MOESM1_ESM.docx-267-ENSG00000234277; 41419_2025_7562_MOESM1_ESM.docx-267-CTD-2090I13_1
Genes (29): ATP2C1, B3GNT5, CDC42EP2, CEP95, COQ3, DAO, GPAM, GPATCH4, GREP1, KIAA0319L, KIF23, KLF9, MEAK7, MTCP1, NKAIN1, NR0B2, PFN3, PRSS27, PSME2, RAB6A, RHOC, SYT8, TAB1, TIGAR, TRIP6, YIPF3, ZNF500, ZNF669, ZNF70

Column: 41419_2025_7562_MOESM1_ESM.docx-268-ENSG00000169231; 41419_2025_7562_MOESM1_ESM.docx-268-THBS3
Genes (27): ANXA4, ARPC1A, BCL2L12, C14orf119, C19orf47, CWC25, DAPK2, DSCC1, FAM167B, FIS1, FZD4, GPSM1, HTATSF1, LCN8, LSM3, LTBR, LYRM1, MADCAM1, NDUFAF2, PIK3R4, PKD1L2, PRELID2, RNASE4, SLC25A32, SNX13, TXNDC2, ZNF620

Column: 41419_2025_7562_MOESM1_ESM.docx-269-ENSG00000111271
Genes (33): AKAP12, APOL3, ARHGDIA, ASCC1, CCNT2, CD164L2, CGB7, CIC, CPSF3, DOCK7, FBXO25, GDI2, GDPD1, HMX2, HSPB2, LTC4S, MRGPRX3, MZT2A, PNPT1, PPM1G, PRKN, PSMB11, RAB14, RBM7, RHCE, RPL5, SERPIND1, SRPRB, STOX1, SYPL1, TLCD2, TMEM109, TRIM36

Column: 41419_2025_7562_MOESM1_ESM.docx-269-ACAD10
Genes (32): AKAP12, ARHGDIA, ASCC1, CCNT2, CD164L2, CGB7, CIC, CPSF3, DOCK7, FBXO25, GDI2, GDPD1, HMX2, HSPB2, LTC4S, MRGPRX3, MZT2A, PNPT1, PPM1G, PRKN, PSMB11, RAB14, RBM7, RHCE, RPL5, SERPIND1, SRPRB, STOX1, SYPL1, TLCD2, TMEM109, TRIM36

Column: 41419_2025_7562_MOESM1_ESM.docx-270-ENSG00000275996
Genes (26): ABCA6, APLP2, ATP1B3, BAG4, BCDIN3D, BCL3, CDK5, CLCNKB, CNOT11, DUSP15, EBI3, EHBP1, EPOR, FBXO33, IL15RA, ME1, MIS12, NBR1, NUP188, PGAM1, PJA2, SLC35G5, TM9SF2, TP53I13, YJU2, ZNF490

Column: 41419_2025_7562_MOESM1_ESM.docx-270-SNORD27
Genes (28): ABCA6, APLP2, ATP1B3, BAG4, BCDIN3D, BCL3, CDK5, CLCNKB, CNOT11, DCAF8, DUSP15, EBI3, EHBP1, EPOR, FBXO33, IL15RA, ME1, MIS12, NBR1, NUP188, PAK6, PGAM1, PJA2, SLC35G5, TM9SF2, TP53I13, YJU2, ZNF490

Column: 41419_2025_7562_MOESM1_ESM.docx-271-ENSG00000127533; 41419_2025_7562_MOESM1_ESM.docx-271-F2RL3
Genes (29): ABHD16B, ARPC1B, ATF1, AZIN2, C2orf15, CDC42EP4, DHX34, DNAH8, ERCC8, FAM178B, FASTKD3, FHIT, FXYD6, GPBAR1, HSP90AA1, IQCB1, MRPL15, NPC2, NSDHL, NUDT18, PITHD1, PSME1, PUSL1, RBM12B, RPL28, SLC44A2, TIGD6, TMCC2, TMEM191C

Column: 41419_2025_7562_MOESM1_ESM.docx-272-ENSG00000110925; 41419_2025_7562_MOESM1_ESM.docx-272-CSRNP2
Genes (27): ADM2, AGPS, ASIP, ATG4B, BRAP, CKLF-CMTM1, COA4, DDX39B, DNAAF9, DUSP1, FUZ, GYG1, H4C4, IQCC, KCTD19, KICS2, MRPS5, ORMDL1, PDIA6, POGK, RAB31, SLC35G1, SLC7A1, TEKTIP1, TES, URB2, ZC3H14

Column: 41419_2025_7562_MOESM1_ESM.docx-273-ENSG00000144021; 41419_2025_7562_MOESM1_ESM.docx-273-CIAO1
Genes (32): AIPL1, ANGEL2, ANKS1B, BBS10, C19orf53, CENPL, CHAC2, COG6, DTNBP1, ELAVL1, GMCL2, HTR3E, ITGAE, JRK, KIF3A, LCP2, MEX3A, MON2, MRPL52, MTIF3, MZF1, NKTR, PSMB9, RAB12, SMARCD3, SULT1A2, TAPBPL, TMEM143, TOMM5, U2AF2, ZDHHC3, ZNF224

Column: 41419_2025_7562_MOESM1_ESM.docx-274-ENSG00000207052
Genes (30): ABHD14A, ABTB3, ALOX12B, ANKRD40CL, ARF4, COPS9, DNAAF11, FKBP1A, GJC2, IDS, LRRC57, MGST2, MND1, RAB2B, RAB3D, RAF1, RAPGEF5, RECQL5, RNF31, RPL38, SCOC, SLC38A10, STX6, TBC1D13, TFR2, THAP12, TMEM8B, TONSL, ZFYVE1, ZSWIM1

Column: 41419_2025_7562_MOESM1_ESM.docx-274-RNU6-378P
Genes (29): ABHD14A, ABTB3, ALOX12B, ANKRD40CL, ARF4, COPS9, DNAAF11, FKBP1A, GJC2, IDS, LRRC57, MGST2, MND1, RAB2B, RAB3D, RAF1, RAPGEF5, RECQL5, RNF31, RPL38, SCOC, STX6, TBC1D13, TFR2, THAP12, TMEM8B, TONSL, ZFYVE1, ZSWIM1

Column: 41419_2025_7562_MOESM1_ESM.docx-275-ENSG00000279498; 41419_2025_7562_MOESM1_ESM.docx-275-RP11-72I2_2
Genes (32): ACAT1, CDC23, COX6A1, CX3CR1, CYBA, DIPK2A, DRAP1, EGR3, H2AC13, HSPA8, KLLN, KMT5A, LENEP, LIMK1, LRFN4, MOCOS, MPZL2, ORC6, PROSER1, RPS27L, RSPRY1, SLC6A8, SND1, SPATA7, STXBP4, TBCA, TP53BP1, VPS11, WDR38, ZDHHC17, ZNF550, ZSCAN25

Column: 41419_2025_7562_MOESM1_ESM.docx-276-ENSG00000172331
Genes (35): ABHD17C, ARF3, CCNP, CYTH3, EDARADD, ELMOD3, FAM174C, FANCF, GBA2, HAGHL, IFRD2, LTO1, MARVELD1, MT1H, MYL5, NDST1, NES, NISCH, PGAP3, RAB9A, RHOBTB2, RHOBTB3, SIRT7, SLC37A3, SLC38A5, SMPDL3A, SPATC1, TMA16, WDR77, ZC3H15, ZFX, ZNF143, ZNF426, ZNF791, ZSCAN16

Column: 41419_2025_7562_MOESM1_ESM.docx-276-BPGM
Genes (36): ABHD17C, ARF3, CCNP, CHAF1A, CYTH3, EDARADD, ELMOD3, FAM174C, FANCF, GBA2, HAGHL, IFRD2, LTO1, MARVELD1, MT1H, MYL5, NDST1, NES, NISCH, PGAP3, RAB9A, RHOBTB2, RHOBTB3, SIRT7, SLC37A3, SLC38A5, SMPDL3A, SPATC1, TMA16, WDR77, ZC3H15, ZFX, ZNF143, ZNF426, ZNF791, ZSCAN16

Column: 41419_2025_7562_MOESM1_ESM.docx-277-ENSG00000272994
Genes (29): C2orf69, CCDC28B, CCL17, CLPP, CSK, CSPP1, DCAF6, DHRS9, DVL2, ELAPOR1, FMC1, GRHPR, GRPEL2, HYKK, LMF2, MED10, NHEJ1, PABIR3, PARP14, PLN, PPP1R3F, PRKAG1, PTS, RMI2, SV2A, TEX2, TNFAIP1, ZNF432, ZNF708

Column: 41419_2025_7562_MOESM1_ESM.docx-277-RP11-332H14_2
Genes (28): C2orf69, CCL17, CLPP, CSK, CSPP1, DCAF6, DHRS9, DVL2, ELAPOR1, GRHPR, GRPEL2, HYKK, LMF2, MED10, NHEJ1, PABIR3, PARP14, PLN, PPP1R3F, PRICKLE4, PRKAG1, PTS, RMI2, SV2A, TEX2, TNFAIP1, ZNF432, ZNF708

Column: 41419_2025_7562_MOESM1_ESM.docx-279-ENSG00000236824
Genes (30): ADAM15, ATR, C1orf226, CAPN1, CD52, CLK4, CWF19L2, CYTH2, DARS2, EEF1G, EIF4A3, HAPLN3, KCP, KLHDC1, MAP2K4, MLLT11, PARP2, PDLIM2, PLIN2, RAB26, SIL1, SPMIP1, STK17A, TBC1D32, UNC50, WDR91, ZNF114, ZNF239, ZNF408, ZNF583

Column: 41419_2025_7562_MOESM1_ESM.docx-279-BCYRN1
Genes (29): ADAM15, ATR, C1orf226, CAPN1, CD52, CLK4, CWF19L2, CYTH2, DARS2, EEF1G, EIF4A3, HAPLN3, KCP, KLHDC1, MAP2K4, MLLT11, PARP2, PDLIM2, PLIN2, RAB26, SIL1, STK17A, TBC1D32, UNC50, WDR91, ZNF114, ZNF239, ZNF408, ZNF583

Column: 41419_2025_7562_MOESM1_ESM.docx-280-ENSG00000199900
Genes (34): ABHD14A-ACY1, AKAP9, ART5, CCDC93, CFAP184, COLGALT1, CPNE1, DIMT1, DNAH14, EHMT1, FBXW5, GSS, HGS, ITGA2B, LHB, LYPLA2, MARK4, MECR, MORN1, MSRB1, PC, PDZD11, PTPN12, ROPN1L, SEC23A, SETMAR, SNX21, SS18, TMEM14A, TOGARAM1, TRIM54, USP7, VCF1, ZNF706

Column: 41419_2025_7562_MOESM1_ESM.docx-280-RNA5SP463
Genes (34): AKAP9, ART5, CCDC93, CFAP184, COLGALT1, CPNE1, DIMT1, DNAH14, EHMT1, FBXW5, GSS, HGS, ITGA2B, LHB, LYPLA2, MARK4, MECR, MORN1, MSRB1, MTHFS, PC, PDZD11, PTPN12, ROPN1L, SEC23A, SETMAR, SNX21, SS18, TMEM14A, TOGARAM1, TRIM54, USP7, VCF1, ZNF706

Column: 41419_2025_7562_MOESM1_ESM.docx-281-ENSG00000257557; 41419_2025_7562_MOESM1_ESM.docx-281-RP11-84G21_1
Genes (29): BICD2, CASS4, CAST, CIMAP1C, CLUL1, CNFN, DCTN3, GART, GDF11, GDPGP1, GTPBP2, H3C11, IGF2R, MFN1, NANOS3, NRBP2, OSBP, PMS1, PPWD1, PTH2, RTCB, SH2B1, SNX9, SPSB1, SYPL2, TSPAN31, VIRMA, WDR83OS, ZNF780A

Column: 41419_2025_7562_MOESM1_ESM.docx-282-ENSG00000222320
Genes (30): APPL2, BAX, C11orf24, C20orf141, CEBPE, HDAC5, HMGN4, HSP90AB1, KSR1, LONRF2, LY6G6F, MRI1, MRPL27, MTMR12, NFKBIB, PIGX, PNMT, RIOK3, S100A11, SENP2, SHF, SIAE, SLC35D4, SLC66A2, THOP1, TIMM17B, TMEM182, TMTC3, VTA1, ZNF792

Column: 41419_2025_7562_MOESM1_ESM.docx-282-RNU6-1050P
Genes (31): APPL2, BAX, C11orf24, C20orf141, CEBPE, HDAC5, HMGN4, HSP90AB1, KSR1, LONRF2, LY6G6F, MRI1, MRPL27, MTMR12, NFKBIB, PIGX, PNMT, POLR2J3, RIOK3, S100A11, SENP2, SHF, SIAE, SLC35D4, SLC66A2, THOP1, TIMM17B, TMEM182, TMTC3, VTA1, ZNF792

Column: 41419_2025_7562_MOESM1_ESM.docx-283-ENSG00000023191
Genes (30): ANKRD17, AQR, CDC123, COMMD3, EFCAB11, EFCAB13, FHIP1B, FKBP7, FMO5, FOXD2, IL27RA, INO80E, LOC107986837, LPAR5, MAGT1, METAP2, NINJ2, NPAT, PITX3, POLR2L, PRC1, RFX2, SMG8, SORBS3, SRF, SYTL3, TGIF2, TWF1, WHAMM, ZNF674

Column: 41419_2025_7562_MOESM1_ESM.docx-283-RNH1
Genes (29): ANKRD17, AQR, CDC123, COMMD3, EFCAB11, EFCAB13, FHIP1B, FKBP7, FMO5, FOXD2, IL27RA, INO80E, LPAR5, MAGT1, METAP2, NINJ2, NPAT, PITX3, POLR2L, PRC1, RFX2, SMG8, SORBS3, SRF, SYTL3, TGIF2, TWF1, WHAMM, ZNF674

Column: 41419_2025_7562_MOESM1_ESM.docx-284-ENSG00000270228; 41419_2025_7562_MOESM1_ESM.docx-284-RP11-453E17_3
Genes (35): ADAM10, AP1M2, ATF5, BOLA3, BRI3, BUD23, C19orf73, CNOT12, DHX37, DNASE2, DUS1L, ENDOD1, FAM222B, FREY1, GPNMB, H2AX, HSPA5, IER3IP1, LRP11, MGARP, MLX, MYADM, NAA15, NCEH1, PPP1R2, PRR29, PRRC1, RNF187, RPL22, RTCA, THPO, UQCRH, WDR26, ZNF417, ZNF613

Column: 41419_2025_7562_MOESM1_ESM.docx-285-ENSG00000279373; 41419_2025_7562_MOESM1_ESM.docx-285-RP11-650L12_4
Genes (30): C1orf116, CCDC42, CCNF, CFAP418, CLIC1, CNIH4, CREB1, CTNNBL1, DUSP3, ELL, EXOC8, FBLN1, FCSK, H4C11, HS2ST1, KCNJ14, MFGE8, MRM3, MSANTD4, POP7, PTMA, RABEP2, RARG, RASSF4, RTBDN, SHC4, SLC25A46, TMEM68, UBIAD1, ZNF770

Column: 41419_2025_7562_MOESM1_ESM.docx-288-ENSG00000257758
Genes (37): ADNP2, ATP5F1B, C5orf34, CDC42BPB, CFAP161, DAAM1, DAND5, EBAG9, EMSY, FTH1, GTF2H1, IQANK1, IQGAP3, ITGA5, KCTD13, LAMTOR1, LSM14A, MAPK1, MIOS, NDC1, NMD3, OR2D3, POLR3A, PSMB8, RBM4, RELA, RGL3, RIMS3, RPP21, SLC16A1, SLC36A4, TBC1D23, TMED7-TICAM2, TPGS2, TRMT1L, UBA2, ZNF446

Column: 41419_2025_7562_MOESM1_ESM.docx-288-KRT18P20
Genes (34): ADNP2, ATP5F1B, C5orf34, CDC42BPB, CFAP161, DAAM1, DAND5, EBAG9, EMSY, FTH1, GTF2H1, IQANK1, IQGAP3, ITGA5, KCTD13, LAMTOR1, LSM14A, MAPK1, MIOS, NDC1, NMD3, OR2D3, POLR3A, PSMB8, RBM4, RGL3, RIMS3, RPP21, SLC16A1, SLC36A4, TBC1D23, TRMT1L, UBA2, ZNF446

Column: 41419_2025_7562_MOESM1_ESM.docx-289-ENSG00000169247; 41419_2025_7562_MOESM1_ESM.docx-289-SH3TC2
Genes (32): ACOT6, ADGRG1, AHDC1, ANKRD26, ANTXRL, APOLD1, DNM1, DOK3, ENO2, GPN1, ILF3, MMRN2, MRAS, MSN, MTHFD2, NME6, NSMF, NUP153, PCBD2, POLD3, PTPN11, PURB, QRSL1, RAB11FIP2, RASL11B, SCAF4, SMARCD1, SPCS2, TIGD3, VEZF1, ZNF429, ZNF529

Column: 41419_2025_7562_MOESM1_ESM.docx-290-ENSG00000279968
Genes (26): ARL8A, CARMIL3, CSRNP1, DNPH1, FDX2, GATA6, GCSH, HIRA, HSF2BP, LCA5L, LIFR, LIN28A, MARCHF2, MARCHF6, MRPL30, MTR, PCTP, RUVBL2, SF3B1, SLC12A2, SLC16A5, SSNA1, TMEM170A, TMEM237, VSIG10, ZBTB2

Column: 41419_2025_7562_MOESM1_ESM.docx-290-RP3-509I19_11
Genes (24): ARL8A, CARMIL3, CSRNP1, DNPH1, FDX2, GATA6, GCSH, HIRA, HSF2BP, LCA5L, LIFR, LIN28A, MRPL30, MTR, PCTP, RUVBL2, SF3B1, SLC12A2, SLC16A5, SSNA1, TMEM170A, TMEM237, VSIG10, ZBTB2

Column: 41419_2025_7562_MOESM1_ESM.docx-291-ENSG00000207420
Genes (35): ACTL6A, B3GALT9, BBLN, C21orf58, CCDC174, CLDN12, DPYS, ECH1, ERN1, FAABTP, FHIP2A, GGT7, GTF2A1, KAT6B, LMBR1L, LRCOL1, MKRN2, MR1, MSLN, NNMT, PLK5, POLR1D, RARA, SDCBP, SLC27A1, SLC4A11, SRP72, TMEM106B, TNIP2, TRAPPC3, UBE2B, WDR41, XRN2, ZNF653, ZSCAN9

Column: 41419_2025_7562_MOESM1_ESM.docx-291-Y_RNA
Genes (34): ACTL6A, BBLN, C21orf58, CCDC174, CLDN12, DPYS, ECH1, ERN1, FAABTP, FHIP2A, GGT7, GTF2A1, KAT6B, LMBR1L, LRCOL1, MKRN2, MR1, MSLN, NNMT, PLK5, POLR1D, RARA, SDCBP, SLC27A1, SLC4A11, SRP72, TMEM106B, TNIP2, TRAPPC3, UBE2B, WDR41, XRN2, ZNF653, ZSCAN9

Column: 41419_2025_7562_MOESM1_ESM.docx-292-Xist_exon1
Genes (25): ARB2A, ARL5C, ATP5MJ, CABP2, CACFD1, CKB, COG8, CSHL1, HNRNPL, HSPA6, KLF13, NIPAL1, NOXA1, OR5B21, PIAS2, RAD51C, RGS20, RHOQ, RPS9, SAXO3, TFAP4, TIFA, TMEM268, USP48, YWHAQ

Column: 41419_2025_7562_MOESM1_ESM.docx-293-ENSG00000116830; 41419_2025_7562_MOESM1_ESM.docx-293-TTF2
Genes (26): BCL2L1, CTHRC1, DNAJA2, DNASE1, DYNLT2, GLS2, GMPR2, HBM, IGF2BP2, LPCAT4, MDH2, NMUR1, PAPOLG, POLDIP3, RBBP4, RUSC1, S1PR5, SETD2, SLC25A21, SUSD4, TNK1, TRMT13, TULP2, VAMP2, ZBTB37, ZNF879

Column: 41419_2025_7562_MOESM1_ESM.docx-294-ENSG00000219770
Genes (33): AVL9, BATF3, CBLB, CCN6, CCSAP, CELSR3, CEP20, CHEK1, CREB3L4, DNAH3, DNAJA1, DST, FSTL3, KAT8, LRP6, MAP4K5, METTL13, MYLIP, NPFF, PRXL2C, PTPRN, PXYLP1, RPL21, SDC3, SMAD5, SPRYD7, SRPK2, TAL1, TENT4A, THOC1, ZBTB38, ZNF277, ZNF672

Column: 41419_2025_7562_MOESM1_ESM.docx-294-VN1R11P
Genes (32): AVL9, BATF3, CBLB, CCN6, CCSAP, CELSR3, CEP20, CHEK1, CREB3L4, DNAH3, DNAJA1, DST, FSTL3, KAT8, LRP6, MAP4K5, METTL13, MYLIP, NPFF, PRXL2C, PTPRN, PXYLP1, RPL21, SDC3, SMAD5, SPRYD7, SRPK2, TAL1, TENT4A, THOC1, ZNF277, ZNF672

Column: 41419_2025_7562_MOESM1_ESM.docx-295-ENSG00000231105; 41419_2025_7562_MOESM1_ESM.docx-295-RP5-1071N3_1
Genes (31): ANAPC5, C18orf21, CCDC43, CGN, CLP1, CNOT6L, CRAMP1, DHX9, DPEP2, DTX4, EIF3B, FAM8A1, HCN3, HEXIM1, MBLAC1, NDUFV2, PEPD, PITRM1, PNPLA7, RAB7A, RASA4B, SBNO2, TEP1, TMEM43, TMEM60, TMEM63C, ULK3, WASF2, ZDHHC13, ZNF789, ZNF92

Column: 41419_2025_7562_MOESM1_ESM.docx-296-ENSG00000134058
Genes (28): APBA1, ARL6IP1, ARMC5, CCND3, CDC6, COX8A, CTH, EEF1AKMT1, FLNC, GID4, LSMEM2, MAP7D1, MCAT, MESP2, MPHOSPH9, MPZL1, NXN, PTPN7, RELL1, RGPD2, SLC12A6, TAF5L, TEPSIN, TMEM185B, WDR45B, ZNF318, ZNF664, ZNF93

Column: 41419_2025_7562_MOESM1_ESM.docx-296-CDK7
Genes (28): ARL6IP1, ARMC5, CCND3, CDC6, COX8A, CTH, EEF1AKMT1, FLNC, GID4, LSMEM2, MAP7D1, MCAT, MESP2, MPHOSPH9, MPZL1, NXN, PTPN7, RELL1, RGPD2, SLC12A6, TAF5L, TEPSIN, TMEM185B, WDR45B, ZNF23, ZNF318, ZNF664, ZNF93

Column: 41419_2025_7562_MOESM1_ESM.docx-297-ENSG00000004838
Genes (30): AAR2, AKR1D1, AP3S2, CDK12, CFAP210, CREBL2, DCAF12, DDX5, ENDOV, GJA3, GLA, GPR17, HTT, KCNG3, MATN1, MRPL19, MVK, MYBPHL, NFRKB, OLFML2A, PAK2, POLR2F, RPL13A, RRP1, SCRIB, TLR5, TMEM53, TYW1, WDR1, ZNF7

Column: 41419_2025_7562_MOESM1_ESM.docx-297-ZMYND10
Genes (29): AAR2, AKR1D1, AP3S2, CDK12, CFAP210, DCAF12, DDX5, ENDOV, GJA3, GLA, GPR17, HTT, KCNG3, MATN1, MRPL19, MVK, MYBPHL, NFRKB, OLFML2A, PAK2, POLR2F, RPL13A, RRP1, SCRIB, TLR5, TMEM53, TYW1, WDR1, ZNF7

Column: 41419_2025_7562_MOESM1_ESM.docx-298-ENSG00000133422
Genes (31): ACBD6, ADA, APOO, ARHGAP18, ARHGAP45, ARL6IP6, ASIC3, BTBD19, CCT7, CD160, CD4, CHPF, DEDD, ECHDC1, EIF1, EPCAM, FAM156A, FOXK2, LBH, MAPRE2, PCP2, POLR2J, PPP1R3G, SLC25A20, TIAL1, TTC12, UBN2, WRAP53, YIF1B, ZBTB46, ZNF394

Column: 41419_2025_7562_MOESM1_ESM.docx-298-MORC2
Genes (30): ADA, APOO, ARHGAP18, ARHGAP45, ARL6IP6, ASIC3, BTBD19, CCT7, CD160, CD4, CHPF, DEDD, ECHDC1, EIF1, EPCAM, FAM156A, FOXK2, LBH, MAPRE2, PCP2, POLR2J, PPP1R3G, SLC25A20, TIAL1, TTC12, UBN2, WRAP53, YIF1B, ZBTB46, ZNF394

Column: 41419_2025_7562_MOESM1_ESM.docx-299-ENSG00000268729
Genes (27): ACVR1C, AIFM2, ALDH2, CALR, CAV2, CFAP61, DHRS7, FLII, GNA12, HEMGN, HNRNPA0, HOXA5, JMJD7-PLA2G4B, LOXL3, MAGOH, MGAT2, MTNAP1, NOP2, NRSN2, RDH13, SCAND1, SLC15A4, SLC71A2, SUMO1, UBE2D4, UHRF1, ZNF483

Column: 41419_2025_7562_MOESM1_ESM.docx-299-CTD-2105E13_14
Genes (28): ACVR1C, AIFM2, ALDH2, CALR, CAV2, CFAP61, DHRS7, FLII, GNA12, HEMGN, HNRNPA0, HOXA5, JMJD7-PLA2G4B, LOXL3, MAGOH, MGAT2, MTNAP1, NOP2, NRSN2, RDH13, SCAND1, SLC15A4, SLC71A2, SUMO1, TAP2, UBE2D4, UHRF1, ZNF483

Column: 41419_2025_7562_MOESM1_ESM.docx-300-ENSG00000226648
Genes (38): ARCN1, ARHGAP12, AVPI1, BABAM2, CALM1, CGGBP1, CORO2A, DCTN5, EBF1, FZD3, GALK2, GON4L, H2AC20, HAUS6, INVS, ITGB1BP2, KLHL8, MAMSTR, MID1IP1, MRPL41, MRPL49, NDUFA1, PEAK3, PKN3, RFC2, SF3B5, SLC6A6, SRA1, STARD4, THAP2, TIMM10B, TMEM127, TMEM69, TUFT1, U2SURP, UBE2M, ZC3H7A, ZNF589

Column: 41419_2025_7562_MOESM1_ESM.docx-300-PLCG1-AS1
Genes (37): ARCN1, ARHGAP12, AVPI1, BABAM2, CALM1, CGGBP1, CORO2A, DCTN5, EBF1, FZD3, GALK2, GON4L, H2AC20, INVS, ITGB1BP2, KLHL8, MAMSTR, MID1IP1, MRPL41, MRPL49, NDUFA1, PEAK3, PKN3, RFC2, SF3B5, SLC6A6, SRA1, STARD4, THAP2, TIMM10B, TMEM127, TMEM69, TUFT1, U2SURP, UBE2M, ZC3H7A, ZNF589

Column: 41419_2025_7562_MOESM1_ESM.docx-301-ENSG00000269444
Genes (28): AGPAT4, AREL1, CARMIL1, CHRNB2, COPS5, CPQ, DGKQ, DRC12, EP300, EVI5, FSAF1, GH1, GLI1, JPT2, LAPTM5, LCAT, MPL, RNF19A, RWDD2A, SCRT1, SETD7, SLC9A5, SPN, SREK1, TUSC2, UBE2F, ZFPL1, ZNF501

Column: 41419_2025_7562_MOESM1_ESM.docx-301-CTB-180A7_6
Genes (26): AGPAT4, AREL1, CARMIL1, CHRNB2, COPS5, CPQ, DGKQ, DRC12, EVI5, FSAF1, GH1, GLI1, LAPTM5, LCAT, MPL, RNF19A, RWDD2A, SCRT1, SETD7, SLC9A5, SPN, SREK1, TUSC2, UBE2F, ZFPL1, ZNF501

Column: 41419_2025_7562_MOESM1_ESM.docx-302-ENSG00000154920
Genes (32): AP5Z1, C17orf58, CCDC63, CD99L2, CDK9, CEP135, DES, DIPK1B, DNAJC25, EIPR1, EXOSC2, IFNAR2, MAP3K20, MAPK8IP3, MATN4, NVL, PET117, PEX11B, PHACTR2, PLB1, PSMC3IP, PSMD1, REM2, RNF111, RNF44, SIGMAR1, SMC2, SYN1, TCF19, UBR5, VPS13C, ZNF350

Column: 41419_2025_7562_MOESM1_ESM.docx-302-EME1
Genes (32): A4GALT, AP5Z1, C17orf58, CCDC63, CD99L2, CDK9, CEP135, DES, DIPK1B, DNAJC25, EIPR1, EXOSC2, IFNAR2, MAPK8IP3, MATN4, NVL, PET117, PEX11B, PHACTR2, PLB1, PSMC3IP, PSMD1, REM2, RNF111, RNF44, SIGMAR1, SMC2, SYN1, TCF19, UBR5, VPS13C, ZNF350

Column: 41419_2025_7562_MOESM1_ESM.docx-303-ENSG00000184056
Genes (27): AANAT, ATP5PO, BRD9, CA2, CSRP2, CYB5B, DUSP16, EID1, EXD3, FBXO31, HADHA, LRRK1, MAD1L1, NNT, QRICH1, RNF227, SLC25A14, SLC9A6, STEAP1, TBCK, TK2, UBQLN4, VAMP1, VEZT, VPS26A, VPS52, YWHAZ

Column: 41419_2025_7562_MOESM1_ESM.docx-303-VPS33B
Genes (27): AANAT, ACER1, ATP5PO, BRD9, CA2, CSRP2, CYB5B, DUSP16, EID1, EXD3, FBXO31, HADHA, LRRK1, MAD1L1, NNT, QRICH1, SLC25A14, SLC9A6, STEAP1, TBCK, TK2, UBQLN4, VAMP1, VEZT, VPS26A, VPS52, YWHAZ

Column: 41419_2025_7562_MOESM1_ESM.docx-305-ENSG00000112249
Genes (32): ACKR2, AGTPBP1, AMBRA1, ANKRD61, APOBEC3D, BRD4, CDC42EP5, CHTOP, DNAAF3, DPM2, ECI2, EIF2AK2, ETV2, GPAT4, GTF2I, H2BC4, H3C14, KHDRBS3, KMT2A, LSM1, MCM6, OGFOD3, PCGF2, RDH11, RRAS, SASS6, SNRPB2, SP2, TAGAP, UAP1, UTP23, VDAC3

Column: 41419_2025_7562_MOESM1_ESM.docx-305-ASCC3
Genes (30): AGTPBP1, AMBRA1, ANKRD61, APOBEC3D, BRD4, CDC42EP5, CHTOP, DNAAF3, DPM2, ECI2, EIF2AK2, ETV2, GPAT4, GTF2I, H3C14, KHDRBS3, KMT2A, LSM1, MCM6, OGFOD3, PCGF2, RDH11, RRAS, SASS6, SNRPB2, SP2, TAGAP, UAP1, UTP23, VDAC3

Column: 41419_2025_7562_MOESM1_ESM.docx-306-ENSG00000132313
Genes (35): ABTB1, ACSF3, AMMECR1L, ARHGAP26, ATP6V1E1, CAB39L, CACNB3, DDX46, DMC1, EIF4G1, EML6, ERO1A, EXOSC4, FHL3, HEPACAM2, IP6K1, ITFG1, KLHL5, LAPTM4B, LRFN3, LRRC59, MCEMP1, MYH16, OSTM1, PDE6A, POLE, PRR5, QTGAL, RAB40B, RASGRP2, SLC35A1, TMEM91, WDR19, YPEL4, ZNHIT3

Column: 41419_2025_7562_MOESM1_ESM.docx-306-MRPL35
Genes (37): ABTB1, ACSF3, AMMECR1L, ARHGAP26, ATP6V1E1, CAB39L, CACNB3, DDX46, DMC1, EIF4G1, EML6, ERO1A, EXOSC4, FHL3, HEPACAM2, IP6K1, ITFG1, KLHL5, LAPTM4B, LRFN3, LRRC59, MCEMP1, MYH16, OSTM1, PDE6A, POLE, PRR5, PSG1, QTGAL, RAB40B, RASGRP2, SLC35A1, TAS2R14, TMEM91, WDR19, YPEL4, ZNHIT3

Column: 41419_2025_7562_MOESM1_ESM.docx-307-ENSG00000087085; 41419_2025_7562_MOESM1_ESM.docx-307-ACHE
Genes (35): BICDL1, BLCAP, C11orf71, CASQ1, CST3, DAZAP2, DDI2, FBN3, FLOT1, GUSB, KDM3A, KIAA1328, KRT10, LATS2, LCTL, LDHA, LDHD, LPGAT1, N4BP2L2, NDUFA8, NDUFB8, NUP133, PARP10, PPIC, PREPL, PRXL2B, SCO1, SERP1, STK35, TNNC1, TSC2, TUBA1B, UNC93B1, VSIG10L, ZNF765

Column: 41419_2025_7562_MOESM1_ESM.docx-308-ENSG00000278133; 41419_2025_7562_MOESM1_ESM.docx-308-RP11-196G11_5
Genes (28): AAMP, ALOXE3, CGB2, CLMB, CYP2E1, ELN, ERLN, FGFR3, GORAB, HMOX2, IL23A, LINS1, MAPK3, METTL17, MLH3, MON1B, MTMR9, NKG7, NTAN1, PDCD6, PPP1R35, RICTOR, RRAGB, SYP, TFPI, TSPAN12, TSSK4, VPS29

Column: 41419_2025_7562_MOESM1_ESM.docx-309-ENSG00000138380; 41419_2025_7562_MOESM1_ESM.docx-309-CARF
Genes (32): ABCC10, AMOTL1, BAG3, CDK5RAP3, CTU2, CYLD, ENTPD1, FAM53A, FBXL16, FBXL6, FXYD1, GIGYF1, GRWD1, GSAP, KLC3, NCOA3, NOP14, PER3, POLR1F, PTK7, RAD1, SLC25A11, SRGAP2C, TBC1D1, TFAP2A, TMEM177, TRIM65, WDHD1, WDR37, XYLB, ZCWPW1, ZKSCAN2

Column: 41419_2025_7562_MOESM1_ESM.docx-310-ENSG00000261582
Genes (34): ACTMAP, ARFGEF2, ASB13, EID2, EIF2B2, ETS1, FZD8, GMPS, HERC4, HNRNPD, IER5L, IRF7, KIF15, LTBP4, MAP1LC3B2, MRS2, NCAPG, ORC4, PDHA1, PHYH, POLR3G, PRKAR1A, RNASET2, RNF43, SAMTOR, STT3A, SYTL1, TMEM184C, TNFRSF10A, TRIP10, TSR3, UBE2V1, ZNF383, ZNF557

Column: 41419_2025_7562_MOESM1_ESM.docx-310-RP4-614O4_11
Genes (33): ACTMAP, ARFGEF2, ASB13, EID2, EIF2B2, ETS1, FZD8, GMPS, HERC4, HNRNPD, IER5L, IRF7, KIF15, LTBP4, MRS2, NCAPG, ORC4, PDHA1, PHYH, POLR3G, PRKAR1A, RNASET2, RNF43, SAMTOR, STT3A, SYTL1, TMEM184C, TNFRSF10A, TRIP10, TSR3, UBE2V1, ZNF383, ZNF557

Column: 41419_2025_7562_MOESM1_ESM.docx-311-ENSG00000277744
Genes (34): ATXN2, BOLA1, C8orf58, CATSPERG, CDC42SE2, DNAJB5, DPP3, FAM114A1, FAM227B, FAM91A1, FCN3, FGF17, GGPS1, HSF4, IMPACT, KHK, KLHL15, LTA4H, LYRM9, MARCHF7, NSUN5, NUDT9, PRKAR1B, RCE1, RHOG, SERINC1, SLC22A4, SLC39A14, SPAG9, TBC1D24, TREX2, UBE2L6, ZNF441, ZSCAN21

Column: 41419_2025_7562_MOESM1_ESM.docx-311-CTC-435M10_12
Genes (33): ATXN2, BOLA1, C8orf58, CATSPERG, CDC42SE2, DNAJB5, DPP3, FAM114A1, FAM227B, FAM91A1, FCN3, FGF17, GGPS1, HSF4, IMPACT, KHK, KLHL15, LTA4H, LYRM9, NSUN5, NUDT9, PRKAR1B, RCE1, RHOG, SERINC1, SLC22A4, SLC39A14, SPAG9, TBC1D24, TREX2, UBE2L6, ZNF441, ZSCAN21

Column: 41419_2025_7562_MOESM1_ESM.docx-312-ENSG00000157778; 41419_2025_7562_MOESM1_ESM.docx-312-PSMG3
Genes (30): ABCC3, ANKRD52, APEX1, ARF5, ARMC12, ATP6V1F, CGB8, CLCN7, CLIC4, COPB1, CXXC1, CYP2W1, DEPP1, EVL, GPR137C, LPXN, LSM14B, PARN, PHF14, PIAS3, RUBCN, SLFN12L, STYK1, TASOR, TBC1D12, TCF25, TGIF1, TRAPPC1, VPS28, XRCC6

Column: 41419_2025_7562_MOESM1_ESM.docx-313-ENSG00000239779
Genes (27): ACY1, BBS12, CBX3, CREBZF, DDIAS, GGT1, ICA1, KTI12, LENG1, LRRC56, NCKAP1, NUP54, PCCA, PLA2G12A, PRR36, PTPA, PTPN4, RALB, RAPGEF1, RTN2, S100Z, SAT1, STK11, TADA3, ULBP1, VPS13D, ZNF430

Column: 41419_2025_7562_MOESM1_ESM.docx-313-WBP1
Genes (26): ACY1, BBS12, CBX3, CREBZF, DDIAS, GGT1, ICA1, KTI12, LENG1, LRRC56, NCKAP1, NUP54, PCCA, PLA2G12A, PTPA, PTPN4, RALB, RAPGEF1, RTN2, S100Z, SAT1, STK11, TADA3, ULBP1, VPS13D, ZNF430
